Source: Rummagene, which extracts columns of genes from supplementary tables. Genes are given as human symbols even where the study used another organism, and not in the table's order.

Genes (5): GAPDH, CCL17, IRF4, IL10, CCL22
Column: mmc1.doc-0-Primer
Caption: Multimedia component 1

Paper: PMC9214068
